Paper: PMC10079990
Gene lists read by software from the paper's tables and supplementary files (Rummagene). Names were converted to human gene symbols, whatever the organism studied; row order is not kept.

Column: Table_1.xlsx-proteome_heat_meap-Gene_name
Caption: tissue triples of 5 cases were obtained following nephrectomy and tumor thrombus resection ( **Supplementary Table 1**)  Click here for additional data file
Genes (35): TTR, PDIA4, C3, CR1, PKHD1L1, GLMP, C8G, PLG, ACY1, ATF6, HSPD1, F13B, ATF6B, CALR, F9, PRNP, BHMT, ITIH2, TGFBI, C4A, VSIG4, CFHR2, GAL3ST1, CFD, SLC25A3, RPL12, AKR1C3, PDIA3, C2, KIR2DL1, P4HB, CFHR4, TXNRD1, F13A1, F11

Column: Table_1.xlsx-transcriptome_heat_meap-gene_id
Caption: tissue triples of 5 cases were obtained following nephrectomy and tumor thrombus resection ( **Supplementary Table 1**)  Click here for additional data file
Genes (35): ITGAX, IDO1, SRFBP1, C3, PLOD3, APOL1, P4HB, VEGFA, PYCR1, SERPINF2, LAMA3, ENPP3, COLGALT1, GAL3ST1, STC2, SCD, ANXA1, LILRB1, LGALS3BP, PROCR, PDIA5, ITGA5, UBE2L6, ADORA3, HILPDA, TRIB3, AKR1C3, FKBP10, TGFBI, PCSK6, SHMT2, C1QB, RARRES2, RPLP0, VSIG4
